Paper: PMC11530123
Source: Rummagene, which extracts columns of genes from supplementary tables. Genes are given as human symbols even where the study used another organism, and not in the table's order.

Column: jciinsight-9-183902-s142.xlsx-Figure_1C-GENE
Genes (372): ABCA4, ABCC6, ABCD1, ABHD12, ACBD5, ACO2, ADAM9, ADAMTS18, ADAMTSL4, ADGRA3, ADGRV1, ADIPOR1, AGBL5, AHI1, AHR, AIPL1, ALMS1, ALPK1, AMACR, ARHGEF18, ARL13B, ARL2BP, ARL3, ARL6, ARMC9, ARR3, ARSG, ASRGL1, ATF6, ATOH7, B9D1, B9D2, BBIP1, BBS1, BBS10, BBS12, BBS2, BBS4, BBS5, BBS7, BBS9, BEST1, C1QTNF5, CA4, CABP4, CACNA1F, CACNA2D4, CAPN5, CC2D2A, CCT2, CDH23, CDH3, CDHR1, CEP104, CEP120, CEP164, CEP19, CEP250, CEP290, CEP41, CEP78, CEP83, CERKL, CFAP410, CFAP418, CFAP57, CFH, CHM, CIB2, CISD2, CLCC1, CLEC3B, CLN3, CLN5, CLN6, CLN8, CLRN1, CNGA1, CNGA3, CNGB1, CNGB3, CNNM4, COL11A1, COL11A2, COL18A1, COL2A1, COL9A1, COL9A2, COL9A3, COQ2, CPE, CPLANE1, CRB1, CRPPA, CRX, CSPP1, CTC1, CTNNA1, CTNNB1, CTSD, CWC27, CYP4V2, DHDDS, DHX32, DHX38, DNAJC17, DNAJC5, DRAM2, DSCAML1, DTHD1, DYNC2H1, DYNC2I2, EFEMP1, ELOVL4, EMC1, ERCC6, ESPN, EXOSC2, EYS, FAM161A, FBLN5, FDXR, FLVCR1, FRMD7, FSCN2, FZD4, GDF6, GDPD1, GJB6, GNAT1, GNAT2, GNB3, GNPTG, GNS, GPR143, GPR179, GPR45, GRK1, GRM6, GRN, GUCA1A, GUCA1B, GUCY2D, HARS1, HCN1, HGSNAT, HK1, HMCN1, HMX1, IDH3A, IDH3B, IFT140, IFT172, IFT27, IFT38, IFT43, IFT54, IFT74, IFT80, IFT81, IFT88, IMPDH1, IMPG1, IMPG2, INPP5E, INVS, IQCB1, ITM2B, JAG1, KATNIP, KCNJ13, KCNV2, KIAA0586, KIAA0753, KIAA1549, KIF11, KIF7, KIZ, KLHL7, LAMA1, LARGE1, LCA5, LRAT, LRIT3, LRMDA, LRP2, LRP5, LYST, LZTFL1, MAK, MAPKAPK3, MERTK, MFN2, MFRP, MFSD8, MKKS, MKS1, MMACHC, MPDZ, MTPAP, MTRFR, MTTP, MVK, MYO7A, NAGLU, NBAS, NDP, NEK2, NEUROD1, NMNAT1, NPHP1, NPHP3, NPHP4, NR2E3, NR2F1, NRL, NXNL1, NYX, OAT, OCA2, OFD1, OPA1, OPA3, OPN1SW, OR2W3, OTX2, P3H2, PANK2, PAX2, PAX6, PCARE, PCDH15, PCYT1A, PDE6A, PDE6B, PDE6C, PDE6D, PDE6G, PDE6H, PDSS1, PDSS2, PDZD7, PEX1, PEX10, PEX11B, PEX12, PEX13, PEX14, PEX16, PEX19, PEX2, PEX26, PEX3, PEX5, PEX6, PEX7, PGK1, PHYH, PISD, PITPNM3, PLA2G5, PLK4, PNPLA6, POC1B, POC5, POMGNT1, PPT1, PRCD, PRDM13, PRKCG, PROM1, PRPF3, PRPF31, PRPF4, PRPF6, PRPF8, PRPH2, PRPS1, RAB28, RAX2, RBP1, RBP3, RBP4, RCBTB1, RD3, RDH11, RDH12, RDH5, REEP6, RGR, RGS9, RGS9BP, RHO, RIMS1, RLBP1, ROM1, RP1, RP1L1, RP2, RP9, RPE65, RPGR, RPGRIP1, RPGRIP1L, RS1, RTN4IP1, SAG, SAMD11, SCAPER, SCLT1, SDCCAG8, SEMA4A, SGSH, SIX6, SLC24A1, SLC24A5, SLC25A46, SLC45A2, SLC7A14, SNRNP200, SPATA7, SPP2, SRD5A3, TCTN1, TCTN2, TCTN3, TEAD1, TIMM8A, TIMP3, TMED7, TMEM107, TMEM126A, TMEM138, TMEM216, TMEM231, TMEM237, TMEM67, TOPORS, TPP1, TREX1, TRIM32, TRNT1, TRPM1, TSPAN12, TTC21B, TTC8, TTLL5, TTPA, TUB, TUBB4B, TUBGCP4, TUBGCP6, TULP1, TYR, TYRP1, UNC119, USH1C, USH1G, USH2A, VCAN, VPS13B, VSX2, WDPCP, WDR19, WDR35, WFS1, WHRN, YME1L1, YPEL2, ZNF408, ZNF423, ZNF513

Column: jciinsight-9-183902-s142.xlsx-Supplemental_Figure_1A-Gene; jciinsight-9-183902-s142.xlsx-Supplemental_Figure_1D-Gene
Genes (357): ABCA4, ABCC6, ABHD12, ACBD5, ACO2, ADAM9, ADAMTS18, ADAMTSL4, ADGRA3, ADGRV1, ADIPOR1, AGBL5, AHI1, AHR, AIPL1, ALMS1, ALPK1, AMACR, ARHGEF18, ARL13B, ARL2BP, ARL3, ARL6, ARMC9, ARSG, ASRGL1, ATF6, ATOH7, B9D1, B9D2, BBIP1, BBS1, BBS10, BBS12, BBS2, BBS4, BBS5, BBS7, BBS9, BEST1, C1QTNF5, CA4, CABP4, CACNA2D4, CAPN5, CC2D2A, CCT2, CDH23, CDH3, CDHR1, CEP104, CEP120, CEP164, CEP19, CEP250, CEP290, CEP41, CEP78, CEP83, CERKL, CFAP410, CFAP418, CFAP57, CFH, CIB2, CISD2, CLCC1, CLEC3B, CLN3, CLN5, CLN6, CLN8, CLRN1, CNGA1, CNGA3, CNGB1, CNGB3, CNNM4, COL11A1, COL11A2, COL18A1, COL2A1, COL9A1, COL9A2, COL9A3, COQ2, CPE, CPLANE1, CRB1, CRPPA, CRX, CSPP1, CTC1, CTNNA1, CTNNB1, CTSD, CWC27, CYP4V2, DHDDS, DHX32, DHX38, DNAJC17, DNAJC5, DRAM2, DSCAML1, DTHD1, DYNC2H1, DYNC2I2, EFEMP1, ELOVL4, EMC1, ERCC6, ESPN, EXOSC2, EYS, FAM161A, FBLN5, FDXR, FLVCR1, FSCN2, FZD4, GDF6, GDPD1, GJB6, GNAT1, GNAT2, GNB3, GNPTG, GNS, GPR179, GPR45, GRK1, GRM6, GRN, GUCA1A, GUCA1B, GUCY2D, HARS1, HCN1, HGSNAT, HK1, HMCN1, HMX1, IDH3A, IDH3B, IFT140, IFT172, IFT27, IFT38, IFT43, IFT54, IFT74, IFT80, IFT81, IFT88, IMPDH1, IMPG1, IMPG2, INPP5E, INVS, IQCB1, ITM2B, JAG1, KATNIP, KCNJ13, KCNV2, KIAA0586, KIAA0753, KIAA1549, KIF11, KIF7, KIZ, KLHL7, LAMA1, LARGE1, LCA5, LRAT, LRIT3, LRMDA, LRP2, LRP5, LYST, LZTFL1, MAK, MAPKAPK3, MERTK, MFN2, MFRP, MFSD8, MKKS, MKS1, MMACHC, MPDZ, MTPAP, MTRFR, MTTP, MVK, MYO7A, NAGLU, NBAS, NEK2, NEUROD1, NMNAT1, NPHP1, NPHP3, NPHP4, NR2E3, NR2F1, NRL, NXNL1, OAT, OCA2, OPA1, OPA3, OPN1SW, OR2W3, OTX2, P3H2, PANK2, PAX2, PAX6, PCARE, PCDH15, PCYT1A, PDE6A, PDE6B, PDE6C, PDE6D, PDE6G, PDE6H, PDSS1, PDSS2, PDZD7, PEX1, PEX10, PEX11B, PEX12, PEX13, PEX14, PEX16, PEX19, PEX2, PEX26, PEX3, PEX5, PEX6, PEX7, PHYH, PISD, PITPNM3, PLA2G5, PLK4, PNPLA6, POC1B, POC5, POMGNT1, PPT1, PRCD, PRDM13, PRKCG, PROM1, PRPF3, PRPF31, PRPF4, PRPF6, PRPF8, PRPH2, RAB28, RAX2, RBP1, RBP3, RBP4, RCBTB1, RD3, RDH11, RDH12, RDH5, REEP6, RGR, RGS9, RGS9BP, RHO, RIMS1, RLBP1, ROM1, RP1, RP1L1, RP9, RPE65, RPGRIP1, RPGRIP1L, RTN4IP1, SAG, SAMD11, SCAPER, SCLT1, SDCCAG8, SEMA4A, SGSH, SIX6, SLC24A1, SLC24A5, SLC25A46, SLC45A2, SLC7A14, SNRNP200, SPATA7, SPP2, SRD5A3, TCTN1, TCTN2, TCTN3, TEAD1, TIMP3, TMED7, TMEM107, TMEM126A, TMEM138, TMEM216, TMEM231, TMEM237, TMEM67, TOPORS, TPP1, TREX1, TRIM32, TRNT1, TRPM1, TSPAN12, TTC21B, TTC8, TTLL5, TTPA, TUB, TUBB4B, TUBGCP4, TUBGCP6, TULP1, TYR, TYRP1, UNC119, USH1C, USH1G, USH2A, VCAN, VPS13B, VSX2, WDPCP, WDR19, WDR35, WFS1, WHRN, YME1L1, YPEL2, ZNF408, ZNF423, ZNF513
